Paper: PMC7610630
Gene lists read by software from the paper's tables and supplementary files (Rummagene). Names were converted to human gene symbols, whatever the organism studied; row order is not kept.

Column: EMS116487-supplement-Supplemental_Table_7.xlsx-siWdr82_4sU-seq-Name_nearest_annotation; EMS116487-supplement-Supplemental_Table_3.xlsx-siWdr82_4sU-seq-Name_nearest_annotation
Caption: of the 4sU-labeled regions upregulated upon WDR82 depletion overlapped annotated lncRNAs (Figure 3G and **Supplemental Table 7**)
Genes (732): REPIN1 SEC61G MYL9 RTL10 TARS2 KDELR1 PPP4R1 WDR4 CCNJ NLRP6 PRSS27 QPCT PYGL ADAT1 AHI1 PRKAA1 TBX1 ENO1 BEGAIN CPEB2 YIPF6 ZFAND3 RTL8B PPIA SLC25A28 CACNB3 TUBB6 EIF5A2 ARIH1 RHPN1 DKK1 ZNF786 MAN1A2 CKAP2 HSFX4 ZNF485 MTARC2 PGRMC2 FAM167B IGF2BP1 PPP1R15B ZNG1F ANGPTL4 TRAM2 CCNL1 CERCAM AMOTL2 DPF2 CDC25B INPP5A DMAC1 TMEM185B ODC1 KLF7 SLC10A3 FAM86B2 ZBED8 MGST3 BABAM2 MST1R CC2D2B MSANTD2 ANTXR1 URB1 CMSS1 SEH1L GATA1 PHLDA3 ATP2A2 ALDH3A2 RPS7 SPDYE9 DHRS3 EIF2AK3 NDUFAF4 LRP8 PPP1CB USP38 HMGN1 ARCN1 ARHGEF16 DHCR7 MCUB RAB11FIP3 SIM2 SLC25A24 EIF4B PPRC1 NID2 MDM2 EXOSC10 MSL3 LY6E AK3 OXSR1 MED11 PHF8 FAM174A UBXN10 SEMA3B MTCL1 EEIG2 COQ2 CDC20 TUBA1B SRI SLC35B3 ATP6V1G1 PRDX3 ITPR3 PNRC1 MYOZ2 CAND1 PRPS1 PTPN12 HSPB1 FAF2 PSMC4 IMPA2 RDM1 TBC1D3I EGFR PCMTD1 METTL14 PURB ASAH1 CGAS INTS6 STOX2 MOCOS ZNF324B ZFP36L1 SRGAP1 IGIP TMED4 HNRNPU ZFR MED1 THOC1 SLC35F6 KRABD3 TMEM177 TM4SF1 XIRP1 CALM2 RNF145 SLC41A1 SPINK9 TOR1AIP1 FABP3 GABRE ANXA5 EEF1A1 ZNF543 BRPF3 VIM MFSD11 CEBPB ITPRIPL2 PARS2 SLC25A45 ARHGEF33 LIMS1 RPGRIP1L NOTUM CNTROB RAP2B CENPV JMJD4 NUFIP2 NR2F1 FSCN1 UBE2Q1 UGP2 GPRIN2 SYPL1 COMTD1 SP3 SLC25A38 ARHGEF17 CIAO3 ADAMTSL4 CTPS1 CFAP58 FRMD8 BTG2 DPH6 KLHL20 DENND5B IDE GEMIN5 PSMD7 TXN2 SPTY2D1 DEPDC1 CCN1 CD164 HYI PON2 HSD11B2 ID3 VIRMA MBOAT2 FST DDX17 MRTO4 BCL2L1 ABCF1 CKS2 YWHAZ TMEM201 HEBP1 ANKRD17 DEK CASTOR2 ZNF398 SERPINB5 HNRNPA3 IGFBP7 MT3 CEBPD MSL2 MRPS21 ZNF696 BCLAF1 RSPH3 BOD1L1 TTL LEKR1 MYDGF PARP6 CAVIN3 GORASP2 ATE1 RTN4RL2 POGK ACAD9 APOLD1 PIP5K1A GGT5 ME3 EIF4G2 MCM5 SEPTIN7 KIFC1 PKDREJ RBM26 B4GALT1 UGCG TINF2 ICAM1 CKMT1A TTC24 TMEM263 IBA57 UBE2Z KCTD13 ZC3H6 DRC8 POLD2 DARS1 CHRNG ZNF239 UBLCP1 KLF16 AGL PTPRM C2orf42 PKDCC RRM2 CD44 SMG1 PLK4 LRRC28 IER5 SPATA31A1 PTGES3 CCDC57 TBL2 WASL STK26 TRIM33 ACTN1 NDUFB3 GDPD3 PKP3 GTPBP1 NMUR1 WDR13 PDIA3 MCL1 ZNF697 PLA2G15 WAPL ANKRD36B UGDH COPB2 BOLA3 TARS1 SLC25A15 CDKN2C PRXL2C FBXO4 RPL23A H4C15 SREBF1 H2AZ2 PRDM15 CAPRIN2 TNIK ACOT7 TMEM9B ANXA9 ASH2L OR10AD1 FOXN4 LGALS1 SPINK7 ANP32B PMEPA1 ZNF708 ARMC12 TMF1 SMS MTIF2 GOLGA6B SIAH2 A2M ELOB RPL13 RASL11B HS6ST2 GOLGA6L4 SP1 CDC16 DUSP4 DYNLT2 EPM2A LSM14B GOLGA6L9 ID1 ZMYM5 CCDC196 VIPR2 NUBP1 SRM PCNP LETM1 IER5L ABHD15 SLC36A4 FGD1 GLTPD2 H4C8 DIAPH3 FBXL22 SAMD11 UBAC2 UBE2S THADA SOCS2 GOLGA6A CTBP1 ZNF212 DCTD GPATCH4 AGA C5orf34 ZMIZ2 MGA PYCR1 SLC2A1 MYEOV SKI YBX1 NOTCH1 E2F8 TFAP2A CAVIN1 NF1 GBE1 ZBED5 SMYD2 MYLK2 NCEH1 WDR44 GMPS C1orf198 TRIOBP F10 TNPO3 TET3 PLAUR MAGEA10 EZR CUX1 TSLIG3A CHST5 HECTD1 SERBP1 USP1 PCDHGA1 VMA21 ESYT1 GEMIN8 EPHA2 CCNI MRPL48 SMURF1 ARPC2 ADGRG6 COL26A1 KLHL3 CRIP2 PIM3 TXN CMPK1 GBF1 LANCL1 AJUBA MARVELD1 RAN HIGD1B VWDE ARHGDIA SRP14 EPPK1 PMM1 KDM5B RHOV ITPRID2 RIPK4 FBXO11 CRTC3 NTN3 FOXO1 MNT MXD3 RAB2A TMEM250 HEXIM2 TRAPPC9 RNF32 PDE10A PWWP2B DYNLL2 CD55 ADRM1 RNF19B LSM14A ITGA2 ACADM RCOR1 ARFGEF2 RPL37 FBXO30 NFX1 MYOZ1 TIPARP VKORC1L1 ARHGEF4 DHCR24 SAP30 CCDC18 ACTR3 GSTM4 SCUBE3 MSTO1 KRT80 CLPTM1L MAP2K6 NSUN5 PMVK CDC7 NTAQ1 FTH1 FLAD1 ZFP36 NOL8 ATP5MC1 PHF5A STXBP4 ITGA1 RPF1 LEMD2 PATZ1 MRM1 KLF10 SMCHD1 NXT1 KLRB1 RGS2 NFAT5 MYC PANK1 ZXDB ACTR3B CLHC1 UBTF ZNF691 HES1 NUTM2E GLYATL1B PITX3 COPZ2 NQO1 CSNK1G3 GRSF1 DUSP6 PZP HOXC11 TRIP6 ZNF34 SNX16 KLRG1 PGP FUCA2 SH2D4A NTSR1 UBL7 SKAP2 HOXA13 MID1IP1 PLCG1 PTPDC1 CEACAM1 PATL1 RNF227 BZW1 ESYT2 TMPO LDLR TUSC1 WNT7B TRAF5 E2F5 FAM25C WWC2 VPS52 SMC5 NOP56 SCAF8 SRSF1 PLP2 LAMA5 SLC34A3 MARCHF6 ZC3H18 CALM1 EPAS1 PPP1R3B RIOK2 CD24 LY6K C15orf61 SARS1 TSC22D2 PDE3A DDX11 EIF5 NT5DC3 GFPT1 SLC17A5 DDX59 DCAKD S100A1 CNBP TTI2 PM20D2 FSTL1 YBX3 CDV3 MYOT MFAP5 CDKN1B ATP1B1 TAPT1 ZNF248 NEK3 ORC1 PPIAL4H ZNF641 FKBP4 GAPDHS WDR1 ERVW-1 SNF8 SCART1 ZNF496 GRAPL RAD23B MRPL17 SLC25A10 OTUD5 SACK1C SSBP4 THEM6 HMGB2 KICS2 VAV2 SLC20A1 USP24 TYMS LMNB1 ERMARD CCDC136 ALG1L2 WDR25 TM9SF3 VCX2 FBXO33 COX20 PLCB3 MCUR1 NUP42 PDE12 TLL1 MAT2A HOXA11 ZXDA ZFP69B GADD45A KDM7A GLRX3 SYNM SLC2A2 TBC1D2 HOXB13 MZF1 ATIC TBC1D23 STK11IP TUBGCP3 PDXK MNX1 RPP25L ZNF706 CD9 ITGA3 POLR1H SMIM2 SLC6A6 PCSK9 INSIG1 LPGAT1 RAP2A MTHFD1 PEX1 C11orf86 NSMCE4A IGHMBP2 SCARA5 RUFY1 EXOC3L4 SLC15A4 SNRPC CDKN2AIP NFKBIA CAPRIN1 UBE2R2 LKAAEAR1 ELK4 RELB DPY19L3 SLAIN2 CTU1 S100A11 LAMTOR5 ZNF189 SHISA4 TBC1D15 ASXL1 PHF2 SBF2 ICE2 H2BC3 RIBC2 KLF6 GNGT2 ADI1 UBR5 RGS9BP ZC3H15 CLTC HNRNPA0 ZYX RANBP6 KIF23 TIMP2 ELMO2 PPP1R14B SLC25A5 B4GALNT2 HENMT1 ANKRD36 DOCK5 INHBC EIF4EBP1 C11orf24 SMIM15 MAD2L1 NTN4 MINDY2 HK2 GAL3ST2 KLF14 EGR1 SLC19A2 LIMCH1 RPS8 ADAM17 AIG1 GFUS KRCC1 EGR3 ZNF764 DGCR2 PIK3IP1 TGOLN2 STARD8 DIP2B FAM120C TMEM126B KDM3A KLF13 CLMP P2RY4 CSTB DHRS7C NUBPL CENPM CCM2

Column: EMS116487-supplement-Supplemental_Table_7.xlsx-siZc3h4_4sU-seq-Name_nearest_annotation; EMS116487-supplement-Supplemental_Table_3.xlsx-siZc3h4_4sU-seq-Name_nearest_annotation
Caption: of the 4sU-labeled regions upregulated upon WDR82 depletion overlapped annotated lncRNAs (Figure 3G and **Supplemental Table 7**)
Genes (732): PLA2G15 NTAQ1 POLDIP3 RBM3 FAM174A SLC25A28 TMF1 NOL6 EZR RNGTT MRPL53 SRSF1 NT5DC1 RDM1 RTL10 ACOT7 MAN1A2 B3GALNT2 THAP7 PMEPA1 GPATCH4 IGIP ME3 MTCL1 PHF10 PSMD14 C1orf198 MAPK1 GCC2 SRM FOSL2 KLRB1 POMP CMSS1 SF3B1 CAVIN1 KDM5B LARP1 DENND6B TTC32 CWC25 CGAS WDR44 KLF10 ZNF706 TUBGCP3 C7orf57 PSRC1 UGCG ZNF687 TUBB6 LMNB1 TMEM254 NMUR1 TOMM7 GABARAPL2 FAIM FOXN4 ARHGEF26 PDXK GFPT1 SP2 PPIAL4H VDAC2 CAPRIN1 GTF2A1 H3-3A FBXL17 RPS8 VCX2 SYNPO2 CLTCL1 ESYT1 EIF2S3 IPPK ZBED8 SH2D4A TINF2 TOR1AIP1 TRAM2 SRP14 KBTBD6 RAP2A CCNJ ID1 HOXA13 ZBED5 DSG2 MEST TYMS KCTD13 DDX59 CNBP SULT1C4 KDM6A EIF1 ADI1 ITGA2 TBC1D15 TAPT1 SPDYE3 GOLGA6B CAVIN3 PPIAL4F LIMS1 TIMP2 RPF2 IMPDH1 MED1 MYOZ2 PTMA PHF5A INHBC AHI1 ITGA1 CYB561 DDX6 NBPF15 PPP1R12A HERC5 PAAF1 EIF4G2 SLC20A1 SEPTIN14 UBE2Q1 EIF4B GFUS MAGOH MBOAT2 ASXL1 ZSWIM6 RHEBL1 ANP32B PURB MYL12A COL26A1 RSPH3 ARHGAP11B UBAC2 TRMT11 OSBPL11 NFAT5 SWSAP1 HENMT1 ATP5MF-PTCD1 ACTR3 KIAA0825 NTN4 PSMD7 KLHDC4 HOXA11 NQO1 GLOD5 STK26 HNRNPA0 TBC1D2 ADH5 FKBP4 GPR83 PEMT OSER1 SCAF8 PAIP1 KBTBD7 SLC25A15 MMP19 RAB2A WASL SRL CDV3 HMGN1 GGT7 MNX1 SPDYE21 PITPNB SMS TGOLN2 ACTR3B NKAP C5 MAT2A TMPO SSTR1 IER5 SMIM2 TM9SF3 D2HGDH PDHB CENPM FZD4 GOLGA8R NTN3 FBXW11 MED11 ANKRD17 RBM24 LRP8 RPL37 DIAPH2 SLC36A4 SIL1 ARLN WDR43 INSIG1 SMC6 TBC1D23 SLC22A5 ORC1 GOPC MOCS2 IBA57 CDKN1B ITPRID2 BRWD3 TRPC1 OXSR1 PON2 AGFG1 EIF5A2 MDM2 ECHDC1 MFAP5 PCSK1 CD164 PIGH TCEA1 SEMA3B HPS3 NFKBIA KICS2 RPS7 INPP5A TTF2 SLC25A13 TNPO3 CCM2 TLL1 MCM5 NOTCH1 SUPV3L1 SKAP2 BRPF3 TTC14 HNRNPU CDCA7 CFAP58 ID3 MAP3K5 ADGRG6 SLC17A5 PGRMC2 NOL11 DEK NUTM2E SLC25A24 KLC2 DLGAP4 ZNF692 EXO1 SNX13 YBX3 BTG2 LMO4 RAN BANP PXDC1 METTL14 LIN7C USP11 PTPN12 ASB3 LSM8 TNFSF10 EEIG2 YBX1 MORF4L2 YIPF6 LPGAT1 PSMC4 MEGF9 ZCCHC2 SREBF1 CTPS1 PTPDC1 MGST3 CC2D2B MYL9 HACD2 NUBP1 FNIP2 ESYT2 ALDH3B2 ZC3H6 QPCT SNRPC GLTPD2 RIOK2 ITFG2 NEK3 DKK1 HADH RBP2 DRC8 PRPS1 COPG1 HSPA5 E4F1 KRT10 ADRA2C TRAM1 PGD RNF135 ITGAV SLC25A38 KLF13 NRDC ANTXR1 ARSD HSPB1 CETN3 MSANTD2 UBE2S FARSB OXA1L IGF2BP1 KLF7 ZNF783 AGL REL UBQLN1 H2AZ2 MAGEA10 CDKN2AIP GOLGA6A BOD1L1 TINCR PATL1 VCX3B NEK9 GRPEL2 C9orf43 KLF6 ZNF322 ZNF460 ZNF302 AFG1L PSG5 RALGAPB SOCS2 PTPRM CMPK1 LMBR1 EIF1AX MRM1 MCUR1 PRSS12 FBXO33 TMEM263 DPY19L3 FNBP4 RAP2C LDHA SYAP1 TUSC1 TBC1D4 NID2 C1orf174 C15orf61 SKI KRCC1 LIMCH1 SMG1 NCEH1 ITPRIPL2 ACTR2 MYC FAM120C UGP2 BARD1 USP24 HSDL2 LEMD3 TCIM ARFGEF2 FRMD8 CCNB2 DUSP16 NDUFB3 THOC1 LRRC9 EYA4 BEGAIN S100A11 MYPN TMEM82 DUSP4 UQCRHL HERC4 SLC35F6 PDE10A MTHFD1L SRRM2 KLHL3 CHCHD5 UBAP1 OR10AD1 DDX21 PDE3A MCL1 NEGR1 CALM1 MSI2 PPP4R1 LEMD2 SND1 CAPRIN2 SPINK14 FGD1 RPL39 RNF217 TNKS2 SLC35B3 CD9 NF1 TRIM33 ZFP64 CENPF NEMP2 KLF16 CD46 POGK ACTN1 IMMT MARCHF6 TMED4 SOD1 SLC38A4 CCDC15 ZDHHC14 RPL14 RBM26 SMCHD1 HARBI1 KLF2 SEC61G GTF3C6 PRSS3 MET PM20D2 TM4SF1 KDM3A RPL21 SMARCC2 SPDYE9 SPTY2D1 ATP5MC1 PCMTD1 CWH43 TARS1 GMFB FBXO30 NOP58 ARRDC3 YAE1 ELL2 KLHL7 RPS6 TMEM185B SLAIN2 BZW1 REPIN1 MTHFD1 UBR5 RHOV PHLPP2 SYSRN SMC5 HEXIM2 ELMO2 RPF1 TET3 AGA A4GNT ATP6V1G1 B4GALT1 RAD23B RCVRN IRAK1BP1 ADSL SEPTIN7 SPDYE8 CDT1 DENND5B WDR75 ASAH1 SLC2A2 ABCA12 DHCR24 INTS6 MDN1 CALML6 COBL KLF11 ZNF34 VKORC1L1 TMEM97 ARGLU1 TEX10 ALDH3A2 LNPEP ZNF621 CCNG1 WAPL ELK4 C5orf34 S100A1 PLK4 PSMA5 MAPDA DDX52 RCOR1 PKDREJ EIF4E EPM2A XBP1 UBL7 HNRNPA3 PPP3CC TSR2 GTPBP1 HYI SERPINB5 CCDC18 ZFAND3 PHF2 MFSD11 XYLB NUP155 NT5C1B-RDH14 E2F8 SETDB1 PDK4 MRPL48 VMA21 SPINK9 PHACTR4 PDIA3 FAM167B APOLD1 MZF1 TXN DIAPH3 DNTTIP2 FAM25C CCNL1 NSUN5 PCBP1 CATSPER3 BID UGDH IARS1 CAMTA1 PITHD1 SWAP70 CD44 HMOX1 MYO1C SIAH2 LAMTOR5 CCDC90B LMAN2 CKS2 GADD45A RPL24 CRTC3 COPB2 CRIP2 MBNL3 GALNT7 SLC2A1 SH3PXD2B ZWINT ZNF33B KLRG1 RIC8B GRAPL DIP2B AKR7A3 TUBA1B C4BPB NTPCR A2M AGAP1 UBE2N LAMA5 PRXL2C SNF8 LETM1 TRAF5 ARK2C DCUN1D5 HRK RNF227 SRI CEBPD CASTOR2 ZNF641 AP5B1 GPT WWC1 SSU72L6 KAZALD1 RSPO4 DHRS4 NDUFAF4 GATA1 SLC38A2 SPINK7 ADAM17 ARL4D ABL2 SCT ZRANB2 DAZAP2 UPF3A RNF145 NNT PCNP ACADM ZBTB44 KRABD4 BLOC1S6 SLC15A4 EIF2AK3 ARIH1 FST MXD3 CKAP2 MUC1 ZC3H15 KDSR NIPA1 C1orf53 ILRUN TAF1 YBEY SLC41A1 MYSM1 SDR39U1 FBXL22 COPZ2 ING3 PSG9 SYVN1 UBLCP1 CDC20 IGSF10 GMDS MINDY2 EPAS1 SBF2 COPS8 ZFR CPEB2 ANKEF1 PPP1CB TAF1B TSC22D2 BCLAF1 SPATA31A1 ERV3-1 ZMYM5 DDX11 AIG1 PIK3IP1 LSM14A CLTC SMARCAL1 USP1 RGS2 POU2F1 HOXC11 TNFAIP8 WDR1 B4GALNT2 B3GALT9 GORASP2 IWS1 NBPF26 SCART1 PIP5K1A PSMG3 KMT5A DPH6 GABARAPL1 PDE5A NFX1 KLHL20 SUV39H2 CXADR STK11IP TMC2 CUX1 SLC25A5 ZNF165 FOXC1 BMP2K PICALM PRKAR1B CFAP36 SP3 SRGAP1 F10 FAM3A THADA EEF1A1 BNC2 DYNLRB2 ICE2 USP38 SYPL1 BICC1 PLCG1 TACSTD2 ZXDB YEATS4 ZC3H14 TMX1 EMSY PDE12 NOL10 TWF1

Column: EMS116487-supplement-Supplemental_Table_7.xlsx-Antisense_lncRNA_vs_Sense_RNA-Name_nearest_annotation
Caption: of the 4sU-labeled regions upregulated upon WDR82 depletion overlapped annotated lncRNAs (Figure 3G and **Supplemental Table 7**)
Genes (403): IGF2BP1 ANGPTL4 MAD2L1 SAMD11 FAM86B2 PDE12 TMEM263 HSD11B2 RASL11B SOCS2 TUBB6 ZMYM5 NF1 ACOT7 MYC MSL3 SPTY2D1 ZC3H15 CAVIN3 KLF6 ZC3H18 TMEM9B RHPN1 WAPL TIPARP PTPN12 EIF5 DPH6 PATZ1 TSLIG3A TSC22D2 ASH2L SNX16 NQO1 CLPTM1L METTL14 TGOLN2 TOR1AIP1 STOX2 GORASP2 LSM14B SMC5 KLF13 C15orf61 PPP1R3B CCNI DKK1 DDX59 ITPRIPL2 KLF7 ESYT2 SCAF8 HMGN1 PLK4 COPB2 CPEB2 UBLCP1 FUCA2 TAPT1 LGALS1 NID2 CTBP1 WASL KCTD13 EGFR CLTC UBTF MDM2 NXT1 CD164 PRDX3 THADA RSPH3 SLC25A15 IER5 HNRNPA3 UBAC2 SLC35B3 PMEPA1 SPINK7 LEMD2 E2F8 H2AZ2 DIAPH3 ACTR3 EIF2AK3 ADGRG6 CALM1 PPP1CB PWWP2B SLC25A5 ASXL1 PANK1 SLC15A4 HS6ST2 MGST3 DEPDC1 PTGES3 KRABD3 UGDH SIM2 NFX1 PDIA3 HEBP1 PON2 NFKBIA NCEH1 ADRM1 FAM174A SRP14 FTH1 ALDH3A2 ZBED5 VIRMA THEM6 KICS2 RPS8 VAV2 KLHL20 INPP5A PDE3A MAT2A AIG1 MYOT LRP8 HEXIM2 TRIM33 IER5L ARHGEF17 BCLAF1 PSMC4 CAVIN1 ARHGDIA SLC41A1 UBR5 RTL10 CALM2 NOTCH1 SLC36A4 ACADM BTG2 CCNL1 TET3 PCNP MFAP5 PTPRM DRC8 HNRNPU SLC19A2 AGA COMTD1 YBX3 NDUFAF4 TXN VMA21 DPY19L3 USP38 ACTN1 ZFAND3 ATP5MC1 SRI HOXB13 COX20 EEF1A1 CUX1 ANKRD17 RELB KRT80 PTPDC1 LDLR ITGA3 TARS1 GMPS ATE1 ARIH1 USP1 ZNF248 ZYX RAB2A UGP2 E2F5 HOXA11 AMOTL2 IGFBP7 DOCK5 SKI PDXK PPP4R1 PSMD7 TYMS CLMP PGP RAP2A KDM5B PIM3 TRAM2 SLC25A38 TUSC1 DHRS3 PIK3IP1 SP3 SLAIN2 BOD1L1 TUBA1B ADAM17 RGS2 MARCHF6 ATP2A2 DENND5B ODC1 ARHGEF4 EPM2A AHI1 INSIG1 SMIM2 TMPO NOP56 RUFY1 CD9 PATL1 SMIM15 PCMTD1 PNRC1 SMURF1 APOLD1 SLC6A6 SLC2A1 CNBP OTUD5 H2BC3 LPGAT1 AK3 CAPRIN2 GRSF1 SYPL1 INTS6 SEPTIN7 LEKR1 DUSP6 CDKN2AIP RIOK2 PM20D2 FAF2 ELOB RNF145 FBXL22 LY6E LKAAEAR1 FOXN4 CMSS1 PGRMC2 HES1 MCL1 ENO1 HSFX4 SERBP1 SAP30 SCUBE3 STK11IP PPP1R15B BZW1 LAMTOR5 DEK PLCG1 MCUB RBM26 EIF4B FBXO11 REPIN1 SBF2 ANXA5 TM4SF1 FAM120C ZC3H6 KDM7A EPAS1 CD44 ICE2 ADI1 VIM EZR CKS2 DUSP4 BCL2L1 CAND1 PCSK9 IMPA2 PLAUR ANP32B UBE2S EPHA2 DDX17 TM9SF3 WDR44 BRPF3 ME3 H4C8 ASAH1 SP1 THOC1 GABRE LIMS1 HENMT1 EEIG2 FBXO30 NUP42 HK2 ATIC RPF1 SRGAP1 VCX2 UBE2Z SMCHD1 ITGA1 MBOAT2 DDX11 CDC20 H4C15 ARPC2 CMPK1 TUBGCP3 PITX3 TMEM250 PPP1R14B KIFC1 ATP1B1 ICAM1 SEMA3B UBE2R2 KLF10 MINDY2 TMED4 KIF23 NUBP1 LMNB1 ITGA2 RCOR1 CACNB3 RAB11FIP3 HOXC11 TBX1 CAPRIN1 SLC25A24 HOXA13 IBA57 LSM14A MSANTD2 SLC20A1 HNRNPA0 COL26A1 ZNF706 RNF32 WWC2 TBC1D2 EIF5A2 RIPK4 DHCR24 ZNF641 STK26 PURB SMG1 SERPINB5 FOXO1 B4GALT1 GLRX3 AJUBA SEH1L CEBPB TBC1D23 FBXO33 ELK4 C1orf198 UGCG ACAD9 NT5DC3 SMYD2 MCUR1 RAD23B FKBP4 YWHAZ YBX1 MNT CIAO3 PDE10A PYGL MAN1A2 SLC25A28 OXSR1 SIAH2 GBE1 ITPRID2 SNRPC WDR1 CSNK1G3 MID1IP1 PPIA USP24 ZNF496 EIF4G2 PLCB3 MTHFD1 NFAT5 SNF8

Column: EMS116487-supplement-Supplemental_Table_3.xlsx-Zc3h4_804-1303__4sU-seq-Name_nearest_annotation
Caption: by transfection of siRNAs (Supplementary Figure 3) and we generated 4sU RNA-seq data sets (**Supplemental Table 3**)
Genes (1084): ILRUN SMCHD1 TEK IMPA2 TUBA1A DEK STK25 SMG7 GPATCH4 COP1 UBE2L5 GNPDA1 ZXDB CCDC18 SREK1 MARVELD1 KMT5B DNAJC27 MCUB ZC3H6 AHI1 FAM25C NT5C1B-RDH14 ITPRID2 LCMT1 TEKT5 SP3 OLR1 PIP4P1 F10 NDUFC2-KCTD14 SRP14 TMEM185B OR9A2 GRPEL1 SLC35F5 CCDC174 TLL1 SBF2 GRAMD2B GMFB NRDC BMAL2 HIGD1B TMEM267 TEX2 EHF H4C15 USP28 RPS29 TMEM97 C2orf42 ARHGAP11B ZMYND8 SRGAP1 TRAM2 GBA1 SYPL1 UBLCP1 CDC7 DHCR24 TTC32 FGF2 ITGB2 PSMB4 LCA5 H2BC9 DLG2 TNKS2 SLC6A6 PHIP CD109 TM4SF1 DDX60L TOR1AIP1 DCP2 SNX3 SLF2 CEACAM1 PKD2L1 TCIM USP47 NUP160 THADA SLC35B3 SYPL2 AGA KLHL31 PANK1 REL LPCAT1 DENND4B PHLDA3 TNPO1 ZKSCAN3 C19orf53 INSIG1 DIS3L2 H2BC8 SLC39A14 STK26 MEMO1 CDKN2C RPS7 SLC19A2 MPL COLGALT2 APOLD1 CCDC88B PLCG1 VWDE ALDH9A1 EDEM3 DSP HOXC13 ANXA8 HENMT1 MAP3K5 TWF1 MDM2 S100A1 PROC CCDC15 EPAS1 SEC61G RAP1GDS1 GCC2 CCT6B H4C8 PLA2G15 GBE1 EGFR CITED4 PAIP1 C2orf69 CDC20 LRBA H2AC8 SNCA A2M MKX PHF5A ZSCAN12 PANK3 C1QTNF2 H4C3 THEM4 ACADM PHF2 MSL2 EIF4A2 WDR4 USP38 SPATA6L ECM1 REPIN1 IER2 AK3 NEGR1 CHST11 MTMR2 WDR44 SPIDR SH2D4A AGL HJURP CLMN LIMS4 C1orf116 RPSA CBFB DYNLT2 ARMC12 SLAIN2 DUSP22 HNRNPA0 TBC1D2 HSPB1 TRIOBP TXN CD44 SFT2D2 ACBD4 SPINK7 POMZP3 FBXL22 PIM3 H2BC3 TNFAIP8 PPP2R1B NR1D1 RGS2 RUFY1 PM20D1 WDR64 DYNLRB2 ARHGAP11A KCTD13 CCNL1 MED8 H3C3 TMEM250 GSTK1 CDC25B ANKRD17 RICTOR TNS3 CTPS1 PIP GOLGA6B LY86 NFKBIA GABRE BTG1 USP48 FUCA2 PSMD7 C4BPB FAM8A1 IMPDH1 CARS1 H2BC11 GDPD3 CKS2 ZRANB2 VIM ARHGEF17 MAN2B2 STIP1 USP24 MET DESI2 DSG2 CCDC90B ACOT7 FBN1 CEBPB METTL13 PCBP1 MATN1 TMEM254 CD24 GLOD5 GALNTL6 YTHDC2 USP4 TMPRSS5 MSI2 STIL TBC1D23 B4GALT1 GTPBP4 ZNF277 NQO1 F3 NFAT5 ME3 LAMA5 PAWR S100A4 ODC1 ITGAV KHDC4 BOLA3 P2RY4 SLC35F6 MYL12A DRC8 CCN5 TFAP2A OSBP2 EEIG2 ASB3 NARF GOPC HGSNAT ARCN1 NOG PMEPA1 UBE2Q1 SLC16A5 SFT2D1 TRMT61A PHOSPHO1 CA5A PYGO1 HRCT1 GNA13 TMEM37 ALDH3B2 ERMP1 FABP3 STK11IP CCDC57 H2BC21 ZMYM3 LDHA LSM8 PPP4R1 LSM14A TTC14 B3GALNT2 MALT1 YWHAZ CKMT1A HNF1B S100A5 DMAP1 KDM5C MAT2A PIM1 YTHDF1 SYVN1 PNPLA4 IRF2BPL BEX3 SCAF8 SCMH1 SRRM2 ADSL CALM1 PRDM15 FTH1 MTF2 GRSF1 ADGRG6 CCND1 SREBF1 RNF222 PATZ1 QPCT ZYX LTN1 VGLL3 B4GALT5 GFPT1 ABL2 DDX59 ZNF692 OXSM RPP25 KLF7 NF1 CLEC19A MST1R COPZ2 HSPA5 RCVRN CCNB2 ZC3H18 RNF227 RHEBL1 VIPR2 GPR176 PDIA4 CD164 SLC36A4 ESYT1 BCLAF1 MSL3 RTL6 ELK4 ID1 ALCAM XRN2 HECTD2 SFN NUP42 GOLPH3 ITGA3 HNRNPAB YBX3 PERP EIF4G3 AGPS NEK3 IDI2 C11orf71 SLC30A1 SERPINB5 MRPL17 LMO4 TRNAU1AP FRAS1 EIF4B C1orf53 SPCS3 PEX10 DDX52 CAV1 RPTOR FCHO2 DHRS7C GSK3B KBTBD3 TMEM106B HS6ST2 C22orf15 LEKR1 MAPK1 H4C6 INTS10 PHKA2 TRAM1 DKK1 ARPC2 SP1 INHBC C1QTNF6 LBHD2 ATXN10 TINAGL1 BMP2K SRSF10 STK24 HNRNPU VCX2 ABCC2 UGP2 BLOC1S6 MOCS2 VKORC1L1 SLC25A45 PLA2R1 SPINK14 RBM26 EFEMP1 INO80 SRSF6 WNT7B DDX17 DIRAS3 GOLGA6L4 CARD6 ROCK2 ZNF669 TMED4 BHLHE40 ALDH1A3 NOTCH1 PDE10A PPARGC1A MEPCE PLCB3 LAPTM4A ARHGEF4 NTN4 RAN MYEOV RPL21 PKP3 PDK4 UHRF2 TRMT11 ZNF341 SARS1 SBK2 PON2 RIBC2 SLC38A4 ACTRT3 SCUBE3 COX18 PPP1R36 MYO1H SERBP1 RPS20 HPS3 GTF2A1 POLM TXNRD2 NLRP6 TSC22D2 HOXC11 GPX4 HSP90B1 GBP1 C2CD5 TMEM165 SLC2A2 SEPTIN9 MT3 GTPBP8 MAEA BIRC7 IMPA1 KLHL3 KLF16 GRB7 BDNF TEX36 RPF1 CIAO3 SLC25A44 MBIP FGD1 GARIN1B MTARC2 ERVW-1 MYCBP2 CAPRIN1 ABCD3 PTPN12 ZFP36L1 BTG2 ESYT2 TCHHL1 RNF126 IL13RA1 SSTR1 SPATA31A1 SPAAR MUC1 HEXIM2 LRRC58 PTGES2 PPP1R13B H2BC18 MTHFD1 SLC25A28 CTAG1B RFC4 MYL9 CUTA PKDCC LRRC28 NTSR1 LY6E ASAH1 ADA BEGAIN AMOTL2 PIK3IP1 ZNF34 CYTH3 SEPTIN7 CLTC CRELD2 EGR4 KRT8 NOL11 ASXL2 ATP9B PDXK HECTD1 LAMTOR5 C5 TRIM9 CD46 COMTD1 ILKAP RAB11FIP3 BCDIN3D SP5 MRM1 TMC5 EIF2AK3 IMMT STX4 METTL14 DPY19L3 TYSND1 ANP32D CALM2 CDCA7 PRSS3 UBAP1 SMIM2 ELOB PTGES SMARCAL1 GATA1 FBXO11 MCUR1 IER3 COX20 KLF6 ATP1B1 ADI1 TGOLN2 SPRED2 ZNF691 PSMC6 PAPPA ABCF1 SLC25A15 SMAD3 SCART1 RNF11 SMU1 ACTR3 C1orf198 CSRP1 SLC4A7 CLNS1A BMP7 BMPR2 S100A11 MBTPS2 ASB16 AGFG1 CLMP DDX60 BRMS1L FOSL2 H2BC6 TOMM7 PTGES3 SHISA4 RHOV PIEZO2 ARF4 SENP7 C5orf34 TAF1A MAN1A2 VMA21 GLRX3 PDC MID1IP1 C7orf57 UBQLN1 LIMCH1 HEBP1 PXDC1 FLAD1 USP1 UBTF PINK1 ATP2A2 PEX1 KRABD4 SAP30 ATR DR1 BRAF SLC2A1 TRIM27 IER5 FRMD8 EHBP1 COQ2 ITPRIPL2 SUMF1 DMTF1 RPL31 HSD11B2 PTPDC1 CENPV ANXA8L1 ID3 LMF1 LKAAEAR1 MRPL9 PXK TIMM10 HDDC3 NDUFAF4 LAMC1 EML6 CPNE8 MED11 BCAN GNGT2 PSMA5 SHC3 MRTO4 ALDH3A2 COBL H3C14 ASXL1 ALX3 TRIM33 MYOT GRAPL ANTXR1 PCSK9 H2AC11 STAT4 BTF3L4 PNRC1 PKHD1L1 YEATS4 DSCC1 SMG1 PSIP1 PRKAA1 RASL11B GTPBP1 HIF1AN H3C12 CCDC136 MGST3 SLC25A24 POGK SPINK6 HSPA4L CXCR4 ZMYM5 ASPM KLRG1 SLC25A38 UBAC2 HNRNPA3 LRP8 GBF1 ANXA9 H3C8 CDT1 TOR3A SYNJ1 NSMCE4A SOD1 GABRB2 KLF10 LNPEP TET3 DOCK3 PDSS2 SPO11 DCAKD TUBB6 AKAP9 KIAA0825 IWS1 TMEM263 WDR43 MBOAT2 POLR2K PTPRM CXCL3 NUFIP2 DEPDC5 TMPO MAGOH DHRS3 ANGPTL4 IGFBP7 DNASE2B GSTM4 RHPN1 PROSER2 CAVIN3 PHLPP2 CUX1 UBXN10 CDC16 RIC8B PPP1CB H2BC14 RNF32 SNRPC BCL2L1 NUDT16 FOXJ3 KLHL35 PPP1R3B FNBP4 TMSB10 UQCRHL RB1 TIMP2 MED1 EFCAB6 S100A2 EIF1 C11orf86 E2F5 DHX35 MAGEA10 KLHDC8A DNAH12 NPL CHST5 YBX1 ARRDC3 PMM1 H2BC26 CHRNG SLC49A3 H2BC5 CPLANE2 ACTN1 AJUBA TINF2 CCNG1 RAD23B H2AC14 DOCK5 LMTK2 PLEKHG4B H4C5 PCDHGA1 SLC25A13 LAMB1 ORC1 C9orf43 SND1 TUBD1 PHF3 CKAP2 DNAJB12 CXADR CPEB2 LRRC9 ARK2C TIPARP H3C15 RRM2 CIMIP2B OTUD5 GOLGA6L9 PPID FBLN1 WWC2 SYNPO2 BOD1L1 DNTTIP2 MTHFD1L FOS STPG2 EFNA1 AEBP2 PDHB KDM1A HYI JDP2 MYL7 MESD SYDE2 GARIN2 SH3BP5L NUBPL DIAPH3 PSMD5 SULT1C4 ROR2 SRSF1 SWAP70 MPRIP LMNB1 DNAJA2 GTF3C6 ODF2L SSBP4 RPL27 BRPF3 ATE1 DENND5B PLEKHB1 ATP5MC1 NCEH1 HMGN1 ATP11B HSPA9 PYGL SREBF2 LPGAT1 VDAC2 KLHL20 CDKN2AIP MPC1 IGF2BP1 SLC25A5 CD55 HOXA13 PDE3A EIF2S3 TNFRSF1A PCED1A PODXL ECPAS MRPL36 DPF2 TTL CNTROB CEBPD TRMO PPP2R1A SLC22A5 ZCCHC7 HMGCR FCGBP HK2 ATP5MF-PTCD1 DLGAP4 RPL24 ING3 PGBD2 WWC1 ITGA1 KMO PM20D2 CXCR5 XPOT MSANTD2 RPLP1 GRID1 ZNF703 PITX3 RANBP6 NT5DC3 MFSD11 GRK2 PDIA3 CRTC3 CDV3 DIP2B ARHGAP5 EZR COBLL1 DUSP4 DPH6 EIF4G2 SEMA3B WDR1 EIF3I MSTO1 PPIA RAB2A CACNB3 HIRA WAC ZFAND3 GOLGA6A HSPA13 FSTL1 GLS VPS52 EPHA2 ATIC KICS2 FNDC7 UBE2G1 NFX1 RCL1 ZNF226 NTN3 PPP4R3A PPM1G HSPH1 CRTC1 ADAMTSL4 PARS2 SENP6 PPP1R15B CC2D2B MRPL48 GADD45A MYO10 SMC2 FARSB PAX8 TOP2B PCNP GLYATL1B ADRM1 RAP2B TMEM215 EIF2B5 FDPS TMEM117 UGCG AIG1 NUP155 PZP FBL KCNN4 WDR47 CRISPLD1 PATL1 RANBP3L ITPR3 MYOZ2 CTHRC1 DIS3L B4GALNT2 RAI14 TM9SF3 FKBP4 EIF2S2 LSM14B CYP26B1 ZNF783 ZNF248 THAP7 TMEM201 SPTSSA PSMB3 CDKN1B TFAM RPS8 RCOR1 RAP2A PPP1R10 CCM2 GGT5 ZNF621 CHKA FKBP9 LIPT2 ANKRD26 CAVIN1 MARCHF6 IER5L URB1 NXT1 KDSR RIPK4 TES HERPUD1 TAF1 PKN2 ZMIZ2 TFAP4 BTF3 PHACTR4 DEMA1 MEST CTNND1 TRAPPC9 NDUFB3 PEX2 ZC3H14 ZWINT EIF5 DCBLD2 EDF1 SPTY2D1 FAF2 LDHC THEM6 KRT80 TUBGCP3 HINT3 MYC SRM BCL3 HES1 DAD1 SLC15A4 TNFSF9 SLC17A5 PIGV CFAP418 SF3B1 CRIM1 H1-7 MCL1 PARP6 COL26A1 PGP ANKRD10 FSCN1 PI15 TAS2R39 PGRMC2 SYNM ATP6V1G1 JUND CENPM UBE2N FTL SPINK9 KIRREL1 IL17RE ZNF641 RNF145 ZNF397 NR2F1 SNF8 ITPR1 ACVR2B HOXC10 CBX4 GOLGA4 UBE2S BICC1 EEF1A1 FOXO1 SIAH2 PDE12 FBLIM1 RNF186
